Paper: PMC7305172
Source: Rummagene, which extracts columns of genes from supplementary tables. Genes are given as human symbols even where the study used another organism, and not in the table's order.

Column: 41398_2020_Article_860.nxml--Gene
Genes (9): RAB23, PCNX3, PBXIP1, PLCH2, LAT, CREM, ADK, C1orf159, KLHDC9
